Paper: PMC9909558
Gene lists read by software from the paper's tables and supplementary files (Rummagene). Names were converted to human gene symbols, whatever the organism studied; row order is not kept.

Column: fonc-13-1118268.nxml--Symbol; fonc-13-1118268.nxml--Gene
Caption: tools (SwissTargetPrediction and SUPERpred). We combined the common predicted targets from both tools ( **Table 3**)  Predicted bioactive targets of SLC-0111CAXIICAIXCAIICAIBLMCDK5HDAC3VGFR1KITCCNE1TYSYFLT3CDK2MCRCDK1PGH1NTRK1MTORPK3CBPK3CGCHUCPLK4LIMK1CDK4PK3CASTAT3MK09CLK4CLK1CAH5A
Genes (19): C3, CHAC1, CYP1A1, FOXJ1, G0S2, INHBE, LDHD, LGSN, MT1G, MT1X, MT2A, NR1I3, OTC, PCK2, PGLYRP2, PRRT1, SERPINC1, ST3GAL1, STAB1

Column: fonc-13-1118268.nxml--Target
Genes (20): BLM, CA12, CA2, CA9, CCNE1, CDK1, CDK2, CDK4, CDK5, CLK1, CLK4, FLT3, HDAC3, KIT, LIMK1, MTOR, NR3C2, NTRK1, PLK4, STAT3

Column: Table_1.xlsx-Hypoxia_vs_Normoxia-Gene_SYMBOL
Caption: which 2155 genes were upregulated and 721 were downregulated ( Supplementary Figure 2 ; **Supplementary Table 1**)  Click here for additional data file
Genes (1843): ABCA1, ABCA2, ABCA5, ABCA7, ABCB5, ABCB6, ABCC1, ABCC3, ABHD12B, ABI3BP, ABO, ACADSB, ACAP1, ACBD5, ACHE, ACKR2, ACKR3, ACKR5, ACOT12, ACOT13, ACSM2B, ACSS1, ACTC1, ACY3, ADAM18, ADAM20, ADAM21, ADAM23, ADAM28, ADAMTS10, ADAMTS12, ADAMTS15, ADAMTS17, ADAMTS19, ADAMTS2, ADAMTS6, ADAMTSL4, ADAP2, ADCY10, ADGRA2, ADGRE5, ADGRF4, ADGRG7, ADGRL2, ADGRV1, ADISSP, ADM, ADM5, ADORA1, ADORA2B, ADPRHL1, ADRA1B, ADRA2A, ADSS1, AFAP1L1, AGO4, AGPAT2, AGT, AGTPBP1, AHNAK, AHNAK2, AHSG, AJM1, AKAP12, AKAP7, AKR1B10, AKR1C1, ALB, ALCAM, ALDH3B1, ALDOA, ALDOC, ALKBH5, ALOX15, ALOX15B, ALOXE3, ALPG, ALPK2, ALPK3, ALPP, AMACR, AMDHD1, AMH, AMOTL2, AMPD3, AMY2B, AMZ1, ANGPTL4, ANGPTL6, ANKRD1, ANKRD12, ANKRD37, ANKRD55, ANKRD9, ANKS1A, ANKZF1, ANO7, ANTXR1, ANXA1, ANXA2R, ANXA4, AOAH, AOC1, AOC2, AOC3, AP1S3, APAF1, APCDD1L, APOA4, APOA5, APOBEC3B, APOBEC3C, APOBEC3D, APOBEC3F, APOBEC3G, APOBEC3H, APOC3, APOF, APOH, APOL1, APOLD1, AQP1, AQP10, AQP4, AQP8, AREG, ARFGEF3, ARG1, ARHGAP18, ARHGAP23, ARHGAP31, ARHGAP45, ARHGDIA, ARHGDIB, ARHGEF3, ARHGEF4, ARID5A, ARL14, ARL6, ARLN, ARMC7, ARNT2, ARSG, ARSI, ART4, ARVCF, ARX, ASB16, ASCL1, ASGR1, ASPDH, ASPG, ASPNAT, ATE1, ATF3, ATF5, ATG9B, ATL1, ATP10D, ATP13A4, ATP1A2, ATP1B3, ATP2B3, ATP8A1, ATP8B2, ATXN7, AVP, AXL, B3GALT4, B3GNT4, B3GNT6, B4GALNT2, BANF2, BAZ2B, BCAN, BCAS1, BCAT1, BCS1L, BDKRB2, BEND3, BEND5, BEST1, BEX5, BHLHE40, BHLHE41, BHMT2, BICC1, BICDL1, BIRC3, BIRC7, BMP2, BMP6, BMP8A, BMPER, BNIP3, BNIP3L, BNIP5, BNIPL, BPHL, BPIFB1, BPNT2, BRSK1, BSND, BTG1, BTN3A1, BTNL2, BYSL, C11orf86, C16orf54, C17orf78, C19orf67, C19orf73, C1GALT1C1L, C1QL1, C1QTNF12, C1QTNF2, C1orf105, C1orf21, C20orf204, C22orf15, C3, C4orf54, C5, C8A, C8orf58, C9orf153, C9orf43, CA12, CA9, CABP7, CABYR, CACHD1, CACNA1B, CACNA1G, CACNA2D1, CACNA2D4, CAND2, CAPG, CAPN11, CAPN12, CAPN3, CAPN9, CARF, CASQ1, CASQ2, CASTOR1, CATSPER3, CBFA2T3, CCDC102B, CCDC107, CCDC137, CCDC146, CCDC177, CCDC183, CCDC191, CCDC195, CCDC24, CCDC27, CCDC33, CCDC40, CCDC7, CCDC86, CCL25, CCM2L, CCN1, CCN2, CCN4, CCNG2, CCR10, CCSAP, CCT6B, CD109, CD14, CD163, CD1D, CD22, CD244, CD300A, CD34, CD3D, CD4, CD52, CD8B, CDA, CDC14A, CDC20B, CDC25A, CDCA7L, CDH16, CDH22, CDH5, CDH9, CDHR2, CDK18, CDKN1B, CDKN2B, CDON, CDX1, CDYL2, CEACAM18, CEACAM20, CEACAM6, CELSR3, CEMIP, CENPS, CEP112, CEP250, CEP85L, CERS1, CES3, CFAP44, CFAP74, CFAP96, CFC1, CFTR, CHAC2, CHCHD10, CHD5, CHRDL2, CHRM4, CHRNA4, CHRNA5, CHSY1, CIDEC, CILP, CITED2, CKB, CLCN1, CLCNKA, CLDN14, CLDN4, CLDN5, CLEC10A, CLEC18A, CLEC18B, CLEC18C, CLEC4C, CLK3, CLRN3, CLSTN2, CLTCL1, CMTM8, CNNM4, CNOT8, COA7, COBLL1, COL14A1, COL16A1, COL17A1, COL1A2, COL5A2, COL6A3, COL8A2, COLEC11, COLGALT2, COMTD1, CORIN, COX4I2, COXFA4L3, CPB2, CPE, CPOX, CPS1, CPT1A, CPT1B, CRABP2, CRACDL, CREBRF, CRELD2, CRHBP, CRIP3, CRKL, CROT, CRYBG1, CRYBG2, CRYBG3, CSDC2, CSF1, CSF1R, CSKMT, CSPG5, CST1, CST7, CTNNA3, CTRC, CTSA, CTSE, CTSO, CTU2, CYB5B, CYBA, CYP11A1, CYP19A1, CYP26A1, CYP27B1, CYP2E1, CYP2J2, CYP3A43, CYP3A7, CYP46A1, CYP4B1, CYP4F2, CYP8B1, CYSRT1, DAAM2, DAPK3, DARS1, DCHS1, DCHS2, DCLK2, DCST2, DCTPP1, DDAH2, DDIT4, DDN, DDX4, DDX41, DDX47, DEFB1, DENND2A, DENND3, DENND6B, DEPP1, DHDH, DHH, DIPK1C, DIPK2A, DIRAS2, DISP3, DKK1, DKK3, DLC1, DLL1, DLX2, DLX3, DMRTB1, DMTN, DNAAF11, DNAH1, DNAH11, DNAH6, DNAH8, DNAJA1, DNAJB13, DNM1, DNM3, DNMT3L, DOC2B, DOCK10, DPCD, DPPA3, DRAM1, DRC11, DRC9, DRD4, DRP2, DSC2, DSEL, DTNA, DUOX2, DUSP1, DUSP5, DUSP6, DUSP8, DYNC1I1, DYNC2H1, DYNC2I1, DYNLL1, DZIP1L, EBF1, EBF2, EBF4, EBPL, ECI2, EDAR, EDN1, EDNRA, EEF1A2, EEF2KMT, EFHD2, EFNA1, EFNA3, EFNB2, EGFL7, EGFLAM, EGLN1, EGR1, EHD2, EIF5A2, ELF3, ELF5, ELOVL4, ELOVL5, ELP1, EMILIN3, EML2, EMP1, EMX2, ENC1, ENDOU, ENGASE, ENKUR, ENO1, ENO2, ENPP3, ENTPD2, EPB41L3, EPHA3, EPHB3, EPO, EPOP, ERBB4, ERICH4, ERN2, ERO1A, ERP27, ERRFI1, ERVH48-1, ERVMER34-1, ESRRG, ETNPPL, ETS1, ETS2, EVC2, EVI5, EVX1, EXOC3L2, EXPH5, F2RL1, F8, FABP2, FABP3, FABP5, FABP6, FABP7, FADS6, FAM110C, FAM117B, FAM13A, FAM156A, FAM156B, FAM162A, FAM180A, FAM216A, FAM219A, FAM229A, FAM234B, FAM241A, FAM43B, FANK1, FAT2, FBXL16, FBXL6, FBXO17, FBXO27, FBXO30, FBXO32, FBXO36, FBXO41, FBXO42, FBXO9, FBXW12, FDXR, FEM1C, FETUB, FGA, FGB, FGD5, FGD6, FGF1, FGF2, FGF22, FGG, FGL1, FGL2, FHAD1, FHDC1, FHIP1A, FHL1, FHL2, FHOD3, FICD, FILIP1L, FKBP15, FKBP4, FLACC1, FLRT3, FMNL1, FOS, FOSL2, FOXA1, FOXA3, FOXC1, FOXD1, FOXJ1, FOXJ2, FOXO3, FOXO6, FOXP2, FRAT1, FRMD3, FSBP, FSCN2, FSIP1, FST, FSTL3, FXYD1, FXYD2, FXYD3, FXYD5, FZD7, FZD8, G6PC1, G6PD, GABRA2, GAD1, GADD45B, GADD45G, GAL3ST1, GALNT16, GALNT18, GALNT9, GALR2, GAPDH, GART, GAS2, GAS2L1, GAS2L2, GATM, GBE1, GBP1, GBP2, GBP3, GCOM1, GDAP1L1, GDF11, GDF15, GDPD2, GFI1, GFRA3, GINS3, GJA1, GJA5, GJB2, GLRX, GLUD1, GLUD2, GLUL, GLYAT, GNAZ, GNB3, GNG13, GNRH2, GOLGA8J, GOLGA8K, GOLGA8M, GOLGA8T, GPA33, GPAM, GPATCH4, GPI, GPNMB, GPR146, GPR157, GPR160, GPR162, GPR37L1, GPR78, GPRC5A, GPRIN2, GPSM1, GPT2, GPX3, GRAMD1B, GRB14, GRIK1, GRPR, GSE1, GSG1, GSN, GSTA1, GSTM3, GTF3C6, GUCY2C, GYS1, H2AC11, H2AC12, H2AC13, H2AC14, H2AC16, H2AC21, H2AC8, H2BC11, H2BC13, H2BC14, H2BC15, H2BC17, H2BC18, H2BC21, H2BC26, H2BC3, H2BC5, H2BC9, H3C10, H3C12, H3C13, H3C3, H3C7, H4C1, H4C16, H4C2, H4C4, H4C8, H4C9, HABP2, HAMP, HAS3, HAVCR1, HAVCR2, HCAR1, HCAR2, HCAR3, HDAC10, HDHD5, HEG1, HELZ, HERC3, HERPUD1, HES6, HEY1, HHIP, HHLA2, HIF3A, HILPDA, HIVEP2, HJV, HK1, HK2, HKDC1, HMCN2, HMOX1, HMOX2, HNF4G, HOMER1, HORMAD2, HOXA1, HOXA11, HOXA13, HOXA9, HOXB6, HOXC10, HOXC12, HOXC4, HOXC5, HOXD10, HOXD11, HOXD9, HP, HR, HRC, HS3ST3B1, HS6ST3, HSD11B2, HSD17B2, HSD17B8, HSH2D, HSPA5, HSPA6, HSPB8, HSPH1, HTR1D, HTRA1, HYKK, HYOU1, ID1, ID2, ID3, IER3, IER5L, IFIT1, IFT70A, IFT81, IGDCC3, IGFBP1, IGFBP2, IGFBP6, IGSF11, IGSF23, IGSF9, IL1A, IL1B, IL32, IL34, IL36G, IL37, IL4R, IL6R, IL6ST, ILK, INAFM2, INHA, INHBB, INHBC, INMT, INPP4B, INSIG2, IPMK, IRAG2, IRX3, IRX4, ISG20, ISM2, ISOC2, ITGA2B, ITGA3, ITGA5, ITGAM, ITGAX, ITGB2, ITIH1, ITIH2, ITIH4, ITLN2, ITPR1, ITPRIPL1, IYD, JADE2, JAG1, JARID2, JMY, JPH2, JUN, JUND, KANTR, KAT6B, KATNAL1, KBTBD8, KCNB1, KCNC3, KCND3, KCNF1, KCNG2, KCNG3, KCNJ16, KCNMA1, KCNN1, KCNS3, KCTD11, KCTD12, KCTD16, KDM1B, KDM2B, KDM3A, KDM4B, KDM6B, KDM7A, KHK, KIAA0040, KIAA0319, KIAA0825, KIAA1671, KIAA1755, KIF17, KIF5C, KLF10, KLF16, KLF4, KLF6, KLF7, KLF8, KLHL24, KLHL31, KLHL32, KLHL33, KLHL6, KLK7, KMT2E, KNDC1, KPNA7, KRCC1, KRT17, KRT20, KRT31, KRT34, KRT38, KRT39, KRT7, KRT80, KRT9, KRTAP5-10, KRTAP5-8, KRTAP5-9, LACTBL1, LAIR2, LAMA2, LANCL1, LAPTM5, LARGE2, LBH, LBP, LCE2B, LCN15, LCN8, LDHA, LDLRAD1, LEFTY2, LEMD1, LGALS14, LGALS3, LGALS7B, LGALSL, LGI3, LGI4, LGSN, LILRB3, LIN28B, LIN54, LINGO3, LMLN, LMNTD2, LNPK, LOX, LOXL1, LOXL2, LOXL3, LPCAT3, LPIN2, LPIN3, LRAT, LRP1, LRRC10B, LRRC14B, LRRC15, LRRC25, LRRC3, LRRC31, LRRC8B, LRRC8C, LRRK1, LRTM2, LTBP1, LTK, LYN, LYNX1, LYPD1, LYPD6, LYRM1, LYSMD4, MAB21L3, MAF, MAFF, MAFK, MAGED4, MAGED4B, MALT1, MAML2, MAN1C1, MANF, MANSC4, MAOB, MAP1A, MAP3K15, MAP3K21, MAP3K9, MAP6D1, MAP7D2, MAPK12, MAPK15, MAPK7, MARS2, MASP1, MAT2A, MATN1, MB, MB21D2, MCHR1, MED23, MEF2D, MELTF, MGAM, MGAT3, MID1IP1, MIDEAS, MIGA2, MIMS1, MINDY4, MINPP1, MISFA, MISP, MLIP, MLPH, MMEL1, MMP1, MMP16, MMS22L, MNMIP1, MOCS1, MOGAT3, MON1A, MPC1, MPI, MPP2, MPPED1, MPV17L2, MRAP2, MRC1, MRGPRD, MRM1, MROH6, MRPL34, MRPS26, MRPS6, MRTO4, MS4A10, MS4A18, MSR1, MSTO1, MT-ATP6, MT-ATP8, MT-CO2, MT-CO3, MT-CYB, MT-ND1, MT-ND2, MT-ND3, MT-ND4L, MT-ND5, MT-ND6, MT1X, MTERF2, MTFP1, MTMR10, MTMR11, MTTP, MUC3A, MX2, MXD1, MXI1, MYB, MYEOV, MYH11, MYH15, MYH7, MYL3, MYLK4, MYMK, MYO15B, MYO18B, MYO7B, MYRIP, N4BP2L1, N4BP3, NAALADL1, NAALADL2, NAB2, NABP1, NADK2, NAMPT, NANOGP8, NANOS3, NAPRT, NAT2, NAV1, NAV3, NBL1, NCCRP1, NCDN, NCF2, NCKAP1L, NCOA3, NDNF, NDRG1, NDRG2, NDRG4, NDUFAF2, NDUFAF8, NEB, NEBL, NEDD9, NEK11, NEK6, NEURL1B, NEURL3, NEXMIF, NFATC4, NFIA, NFIL3, NFIX, NFKBIZ, NGLY1, NHEJ1, NHERF4, NIFK, NINJ2, NKAIN4, NKAP, NKX3-1, NLRP1, NLRP3, NLRP7, NME2, NMRK2, NNMT, NOD2, NODAL, NOL12, NOL3, NOL6, NOP16, NOS2, NOX5, NPPB, NPTX1, NPTXR, NQO1, NR1I3, NR2C2AP, NR4A1, NR4A2, NREP, NRXN2, NSD1, NTNG2, NUAK1, NUDT18, NXT1, NYAP1, NYNRIN, NYX, OAF, OAS2, OBSL1, OCA2, OCIAD2, OPRL1, OR10A2, OR14J1, OR2A12, OR2A5, OR2AG1, OR2AT4, OR2F1, OR56A1, OR6B1, OSMR, OSR1, OTOF, OTOG, OTUD3, OVOL1, OXCT1, OXCT2, P2RY8, P3H4, P4HA1, P4HA2, P4HA3, PADI2, PADI3, PAH, PAM, PAPSS2, PARD6B, PAX9, PBOV1, PCDH1, PCDH12, PCK1, PCLO, PCOLCE2, PCP2, PCSK1, PDCD1, PDE10A, PDE2A, PDE4C, PDE6B, PDGFB, PDGFRA, PDGFRB, PDK1, PDK3, PDLIM2, PDLIM4, PDZD2, PDZD7, PEAR1, PEG10, PELI3, PER1, PERM1, PEX11A, PEX11G, PFKFB1, PFKFB3, PFKFB4, PFKL, PFKP, PGAM1, PGAM4, PGBD5, PGK1, PGK2, PGLYRP2, PGM1, PHACTR1, PHEX, PHLDA2, PHYHIP, PIAS2, PIGW, PIGZ, PIK3C3, PIK3IP1, PIK3R3, PIM1, PITPNM3, PIWIL3, PKHD1, PKM, PLA1A, PLA2G2A, PLA2G4D, PLAC8, PLAU, PLAUR, PLB1, PLCB4, PLD6, PLEKHA2, PLEKHA4, PLEKHN1, PLEKHO1, PLEKHO2, PLIN1, PLIN2, PLK5, PLOD2, PLP2, PLPP1, PLPPR1, PMEPA1, PNCK, PNPLA1, PNPLA7, PNRC1, POLI, POLR1B, POLR1G, POLR3G, POLR3H, POLR3K, POP1, POTEI, POU2F2, POU2F3, POU5F1, POU5F2, PPAN, PPARG, PPARGC1B, PPEF1, PPFIA4, PPME1, PPP1R13L, PPP1R15A, PPP1R3B, PPP1R3E, PPP1R3F, PPP1R3G, PPP2R2B, PPP2R5B, PPRC1, PRDM16, PRELID2, PREX1, PRF1, PRKAA2, PRKAR1A, PROK1, PRR5L, PRR7, PRRT2, PRSS1, PRSS12, PRSS36, PRSS50, PRSS53, PRTN3, PSD3, PSORS1C1, PTGDR2, PTGES, PTGIS, PTH1R, PTK2B, PTK6, PTP4A3, PTPN7, PTPRA, PTPRE, PTPRH, PTPRM, PTPRN, PVR, PVRIG, PXDC1, PXDN, PXK, PYGM, PZP, R3HDM2, RAB11FIP1, RAB15, RAB20, RAB26, RAB30, RAB38, RAB42, RAB9B, RAC2, RAD51B, RAD54B, RALGDS, RAMP1, RANBP3L, RAP1GAP2, RAPGEF4, RASAL1, RASGEF1A, RASGEF1B, RASGEF1C, RASGRP1, RASSF1, RASSF5, RASSF6, RBM43, RBMXL1, RBP3, RBPJ, RCL1, RCOR2, RDH10, RELT, RENBP, RETREG1, RFLNB, RFX6, RGCC, RGMB, RGS2, RGS5, RGS9, RHOBTB1, RHOBTB3, RHOU, RHPN2, RIMKLA, RIMS2, RIOK3, RIOX1, RIPK4, RIT1, RLF, RNASE1, RNASE2, RNASE3, RNASET2, RND2, RND3, RNF113A, RNF122, RNF144A, RNF144B, RNF152, RNF183, RNF186, RNF19A, RNF223, RNF224, RNF225, RNF24, RNMT, ROBO2, RORA, RP1L1, RPL36A, RPP25, RPP40, RPS6KA2, RPS6KA3, RPTN, RRAGD, RRM2, RRP7A, RRP9, RRS1, RS1, RSBN1, RSKR, RTL8C, RUNX1, RXYLT1, RYBP, S100Z, S1PR3, S1PR4, SACK1B, SACK1E, SACK1F, SAMD11, SAMD14, SAMD3, SAMD4A, SAMTOR, SAP30, SARM1, SASH1, SAV1, SBK3, SCLY, SCML4, SCN1B, SCN2B, SCN4B, SCN5A, SCRG1, SCTR, SDC1, SDC4, SDCBP2, SDF2L1, SDK1, SEC14L2, SEMA3A, SEMA3C, SEMA3G, SEMA5B, SEPTIN3, SEPTIN6, SERF1A, SERF1B, SERHL2, SERPINA12, SERPINB6, SERPINB9, SERPINE1, SERPINE2, SERTAD2, SETBP1, SEZ6, SF3A3, SFXN3, SGIP1, SGK1, SH2B2, SH2D5, SH3RF3, SHD, SHROOM4, SIGLEC10, SIGLEC12, SIGLEC6, SIK1, SIT1, SIX4, SKAP2, SKIL, SKOR1, SLA, SLC10A1, SLC10A4, SLC11A1, SLC11A2, SLC12A3, SLC13A2, SLC13A3, SLC13A4, SLC13A5, SLC14A2, SLC15A1, SLC16A10, SLC16A11, SLC16A3, SLC17A4, SLC19A3, SLC1A1, SLC1A2, SLC1A7, SLC20A2, SLC22A13, SLC22A15, SLC22A2, SLC22A4, SLC22A7, SLC22A8, SLC23A3, SLC24A2, SLC25A12, SLC25A2, SLC25A35, SLC25A36, SLC25A48, SLC27A2, SLC28A1, SLC2A1, SLC2A10, SLC2A12, SLC2A14, SLC2A2, SLC2A3, SLC2A5, SLC2A7, SLC2A9, SLC30A10, SLC30A3, SLC30A4, SLC34A3, SLC35E1, SLC35E4, SLC35F3, SLC35G1, SLC36A1, SLC36A2, SLC38A11, SLC38A12, SLC39A2, SLC39A3, SLC43A1, SLC44A2, SLC45A4, SLC48A1, SLC4A4, SLC4A8, SLC4A9, SLC51A, SLC5A11, SLC5A3, SLC5A6, SLC6A17, SLC6A18, SLC6A19, SLC6A6, SLC6A8, SLC7A14, SLC8A2, SLCO2A1, SMAD1, SMAD3, SMAD7, SMARCD3, SMC1B, SMIM1, SMIM10L2A, SMIM17, SMIM3, SMIM31, SMIM38, SMIM45, SMTN, SMYD2, SNAPC3, SNCG, SNX21, SNX32, SOBP, SOCS3, SORBS1, SORCS2, SORL1, SOWAHD, SOX18, SOX4, SOX7, SOX9, SPAG4, SPATA13, SPATA6, SPATA9, SPEF2, SPICE1, SPINK1, SPR, SPRING1, SPRY1, SRARP, SRM, SRMS, SRPRB, SRRM4, SRRM5, SRXN1, SSTR1, SSTR5, SSUH2, ST3GAL1, STAB2, STARD8, STARD9, STBD1, STC1, STC2, STIMATE-MUSTN1, STING1, STRIP2, STUM, STX2, SUCO, SULT2A1, SULT2B1, SV2B, SVIL, SYBU, SYCP2L, SYDE1, SYNPO2L, SYP, SYT15, SYT3, SYT7, SYT8, SYTL3, TACC2, TACR2, TACR3, TAFA4, TAFA5, TANC2, TBC1D3L, TBC1D9B, TBK1, TBX19, TBX3, TBX4, TCAF2, TCF4, TCP11L2, TDP2, TECTB, TENM2, TENM4, TENT5C, TERT, TET1, TET2, TF, TFEC, TFF1, TFF2, TFF3, TGFB3, TGIF2, THAP8, THBS1, THBS4, THEMIS2, THSD7A, TIAM1, TIFAB, TIGAR, TIMD4, TIMM8A, TIMP4, TINAGL1, TIPARP, TLDC2, TLE1, TLE2, TLE6, TLX1, TM4SF1, TM4SF4, TMCC1, TMCC3, TMEM107, TMEM121, TMEM121B, TMEM132D, TMEM138, TMEM140, TMEM141, TMEM145, TMEM154, TMEM184A, TMEM198, TMEM200A, TMEM231, TMEM236, TMEM252, TMEM255A, TMEM37, TMEM45A, TMEM50B, TMEM74B, TMEM91, TMEM92, TMEM94, TMPRSS5, TMSB4X, TMT1B, TNFAIP2, TNFAIP8, TNFRSF10C, TNFRSF12A, TNFRSF13C, TNFRSF1B, TNFSF10, TNFSF4, TNIP1, TNMD, TNNI2, TNS1, TNS4, TOMM40L, TOR3A, TP53I11, TPD52, TPI1, TPK1, TPO, TPPP2, TPSG1, TREH, TRIM26, TRIM29, TRIM50, TRIM67, TRIM9, TRPM1, TRPV4, TSBP1, TSC22D1, TSC22D2, TSGA10IP, TSHZ3, TSPAN13, TSPAN14, TSPAN2, TTBK1, TTC22, TTLL12, TTLL7, TTPA, TTR, TUBA1A, TUBA4B, TUBAL3, TUBB1, TUBB8B, TUSC2, TVP23A, TWNK, TXNIP, TYW2, UBA7, UCP1, UGP2, UGT2B4, UMODL1, UNC13D, UNC93A, UPB1, UPK1A, UPK1B, UPK3B, UPRT, URAD, URB2, VAMP1, VARS1, VEGFA, VIPR2, VKORC1, VPS37D, VSIG4, VSTM2B, VSTM2L, VSTM5, VTN, WAS, WDFY4, WDR31, WDR4, WDR45B, WDR54, WIPF3, WIPI1, WNK4, WNT1, WNT10B, WNT6, WNT9B, WSB1, WT1, XAGE3, XBP1, XKR7, XKRX, XPNPEP2, YARS1, YEATS2, YPEL1, ZBTB21, ZBTB25, ZC3H6, ZC3HAV1, ZC3HAV1L, ZDBF2, ZFP36, ZFP36L1, ZFYVE28, ZG16, ZGLP1, ZHX2, ZIM2, ZMYND15, ZNF160, ZNF214, ZNF215, ZNF239, ZNF292, ZNF395, ZNF429, ZNF44, ZNF467, ZNF470, ZNF485, ZNF513, ZNF521, ZNF541, ZNF551, ZNF587B, ZNF624, ZNF653, ZNF654, ZNF684, ZNF704, ZNF764, ZNF77, ZNF770, ZNF84, ZNF878, ZSWIM5

Column: Table_1.xlsx-Normoxia_SLC-0111_vs_DMSO-Gene_SYMBOL
Caption: which 2155 genes were upregulated and 721 were downregulated ( Supplementary Figure 2 ; **Supplementary Table 1**)  Click here for additional data file
Genes (268): ABCC3, ABI3BP, ADAMTS13, ADAMTS6, ADAMTSL4, ADGRD1, AHNAK2, AKAP3, AKNA, AKR1B10, AKR1D1, ALDH1A2, ALDH1L2, ALPG, ALPK2, AMACR, AMH, ANGPTL2, ANKRD1, ANXA1, APOC3, APOL1, AQP1, AQP8, ARHGAP18, ARHGAP23, ART5, ASCL5, ASNS, ASPDH, ATP1A2, ATP6V0D2, B4GALNT2, BCAT1, BEND6, BMP6, BTK, C11orf21, C3, CA11, CA12, CA3, CA4, CACNA2D4, CALHM4, CARD14, CASQ2, CCDC102B, CCDC146, CCL22, CDHR2, CDK18, CDKN2B, CEACAM18, CEACAM6, CHAC1, CIDEC, CLDN1, CNN1, COL16A1, COL1A1, COMP, CPAMD8, CPB2, CPLX2, CSF1R, CTSE, CUBN, CYP11A1, CYP1A1, CYP3A7, CYP4F2, CYP4F22, DDIT4, DDR2, DES, DNAH1, DNAH10, DNAI1, DNAI4, DTNA, DUOX1, DUSP5, DUSP8, DYNLT2B, EDIL3, EDNRA, EFEMP1, EFNA5, EGF, EHD2, ELOVL4, EMP1, EMX2, ENPP7, ERICH4, ERP27, FA2H, FADS6, FAM186A, FGD5, FGF17, FHL1, FLNC, FMN1, FOXJ1, FRMD3, FSTL1, FXYD2, G0S2, GBA3, GBP2, GBP3, GCOM1, GDAP1L1, GLI1, GLRA2, GLYATL1, GNG13, GPHA2, GPR161, GPR83, GPRC5A, GRAMD1B, HAS3, HHIPL2, HOXB5, HOXC12, HS6ST3, HSD17B6, HSD3B7, HTRA4, IL32, INHBE, IRX3, IZUMO1R, JPH2, KIAA0319, KIAA1755, KIF26A, KLHDC7B, KPNA7, LAIR2, LBP, LDHD, LGSN, LIPC, LOXL1, LRIT3, LRP1B, LRTM2, MATN1, MCIDAS, MGAM, MOGAT3, MS4A10, MT1G, MT1X, MT2A, MTHFD2, MTMR11, MTTP, MUC16, MYBPC2, MYBPH, MYL11, MYORG, NABP1, NAV3, NEBL, NINJ2, NLRP1, NPIPB2, NPPB, NR1I3, NXPH3, OAS2, ODAM, OR2I1, OSGIN1, OTC, P2RY4, PADI2, PAPSS2, PCDHGA9, PCDHGC3, PCK2, PDLIM2, PDLIM3, PGLYRP2, PIP5KL1, PITPNM3, PLAC8, PLAU, PLCB4, PLEKHA2, PMAIP1, PMEL, PMEPA1, POLN, PROK1, PRRT1, PRSS51, PTGER4, PTK2B, PZP, RBKS, RBM24, RELB, RND2, RNF224, RORC, RSPO3, S100A4, SEMA3B, SEMA3G, SEMA5B, SERPINC1, SERPINE1, SH3TC2, SIGLEC10, SLC15A1, SLC1A4, SLC22A12, SLC22A4, SLC22A7, SLC26A4, SLC28A1, SLC2A12, SLC2A5, SLC44A2, SLC5A11, SLC7A11, SOS1, SSTR5, ST3GAL1, STAB1, STC2, SULT1B1, TAGLN, TAS2R5, TFCP2L1, TGFB3, TIMP4, TMEM158, TMEM169, TNFRSF1B, TNFSF10, TNFSF4, TNNT2, TRIM29, TRIM63, TSPAN32, TTLL6, TUBAL3, TULP2, TXNIP, UBA7, UGT3A1, ULBP1, UNC5B, UNC93A, VSIG10L, WDR72, XIRP1, ZAP70, ZDHHC1, ZG16

Column: Table_1.xlsx-Hypoxia_SLC-0111_vs_DMSO-Gene_SYMBOL
Caption: which 2155 genes were upregulated and 721 were downregulated ( Supplementary Figure 2 ; **Supplementary Table 1**)  Click here for additional data file
Genes (290): ACKR3, ADAMTS19, ADPRH, ADTRP, AFAP1L1, AKNA, AKR1B10, AKR1C2, ALDOC, AMH, ANGPTL2, ANKRD1, ANKUB1, ARHGAP23, ASNS, ATOH8, B3GNT4, BDH1, BEGAIN, BEND6, BHLHE41, BNIP5, BRICD5, BTN1A1, BTNL2, C19orf67, C3, CA9, CABP7, CAMKK1, CAPN3, CBFA2T3, CBX4, CCBE1, CCDC17, CCDC71L, CCL22, CD22, CD300A, CD83, CDC42EP1, CDC42EP5, CDH5, CDHR2, CDKL1, CEBPD, CERS1, CES4A, CFAP96, CFC1, CHAC1, CHRM1, CIART, CILP, CLEC4C, COL1A1, COL1A2, COMP, CPA2, CPNE6, CREB5, CRYAB, CRYBB3, CTSE, CTSZ, CYP19A1, CYP1A1, CYP1A2, CYP8B1, DAGLA, DDIT3, DDN, DIRAS2, DLX3, DNAH9, DNAI4, DNAJA4, DOCK3, DOK3, DUSP2, DUSP8, EDN1, EFNA5, EGFL7, ELN, EMILIN3, ENG, ENOX1, EPB41L3, ERBB4, ERICH4, FBXO39, FERMT3, FGF21, FHAD1, FLG2, FLNC, FOXD1, FOXJ1, FREM1, G0S2, G6PC1, GALNT18, GALNT9, GCM1, GCOM1, GDF3, GDPD3, GFI1B, GP1BA, H4C11, H4C4, HBEGF, HFE, HILPDA, HOMER1, HOXB6, ICAM5, IKZF2, IL3RA, INHA, INHBE, INPP5J, ITGA2B, ITGB3, JAM2, KCNAB3, KCTD11, KIAA0040, KIAA1755, KIF26A, KLHDC7A, KLHL29, KRT39, KRT6C, KRTAP3-1, KRTCAP3, LACTBL1, LAG3, LAIR2, LCN8, LDHD, LGSN, LONRF3, LOXL3, LRRC69, LSMEM2, LTB4R2, MAB21L3, MAG, MAP1LC3A, MATN1, MFAP4, MLPH, MPEG1, MS4A10, MT1A, MT1F, MT1G, MT1H, MT1X, MT2A, MYBPC2, MYBPHL, MYMK, MYO1H, MYOG, MYZAP, NCMAP, NDNF, NFE2L2, NINJ2, NKAIN4, NKX3-1, NLRP7, NME3, NOS2, NR0B2, NR1D1, NR1I3, NREP, NUAK2, OAF, OR2AT4, OTC, OTX2, P2RY11, PADI2, PAIP2B, PCDH1, PCDHGA6, PCDHGA8, PCDHGB3, PCK2, PCOLCE2, PCP2, PCSK9, PDE4C, PDLIM3, PFKFB1, PGLYRP2, PHACTR1, PLA2G4D, PLAC9, PLEKHG7, PLPPR3, PPAN, PPFIA4, PRRT1, PRSS27, PRSS53, PTPRN, PXDN, PYGM, RAPSN, RASAL3, RCOR2, RHOBTB1, RIMS2, RNF122, RNF183, RNF223, RSPO3, SACK1E, SCN4B, SCNN1D, SCRG1, SEMA3B, SEMA3G, SEMA6B, SEPTIN3, SERPINC1, SH3TC2, SIT1, SKIL, SLC17A2, SLC22A7, SLC25A2, SLC25A25, SLC25A34, SLC30A2, SLC39A8, SLC47A2, SLC4A4, SLC7A11, SLC9A2, SMIM31, SNAI1, SOX2, SPRY4, SRMS, SRRM4, ST3GAL1, STAB1, STC1, STMN3, STOX2, SULT1B1, SYDE1, SYT8, TAFA4, TAFA5, TAT, TBXA2R, TEX9, TMC7, TMEM139, TMEM169, TMEM74B, TNNI2, TNS4, TPO, TRIM50, TSPAN32, TUBA1A, UBA7, ULBP1, UNC5B, UPK1A, USP35, WDR38, WDR54, WDR72, WNT8A, ZDHHC1, ZFP36, ZNF214, ZNF467, ZNF470, ZNF594

Column: Table_3.xlsx-shared_genes_detailed-gene_ID; Table_3.xlsx-shared_genes-gene_ID
Caption: and one gene was differentially regulated in hypoxia and normoxia ( Figure 7A ; **Supplementary Table 3**)  Click here for additional data file
Genes (61): AKNA, AKR1B10, AMH, ANGPTL2, ANKRD1, ARHGAP23, ASNS, BEND6, C3, CCL22, CDHR2, CHAC1, COL1A1, COMP, CTSE, CYP1A1, DNAI4, DUSP8, EFNA5, ERICH4, FLNC, FOXJ1, G0S2, GCOM1, INHBE, KIAA1755, KIF26A, LAIR2, LDHD, LGSN, MATN1, MS4A10, MT1G, MT1X, MT2A, MYBPC2, NINJ2, NR1I3, OTC, PADI2, PCK2, PDLIM3, PGLYRP2, PRRT1, RSPO3, SEMA3B, SEMA3G, SERPINC1, SH3TC2, SLC22A7, SLC7A11, ST3GAL1, STAB1, SULT1B1, TMEM169, TSPAN32, UBA7, ULBP1, UNC5B, WDR72, ZDHHC1
